Paper: PMC8698781
Source: Rummagene, which extracts columns of genes from supplementary tables. Genes are given as human symbols even where the study used another organism, and not in the table's order.

Column: biomedicines-09-01778.nxml--Cytokines_and_Chemokines
Caption: inhibited the release of chemokines such as KC (CXCL-1), MIP-1α (CCL-3) and MIP-1β (CCL-4) (**Table 1**)  Effects of DMGF on cytokines and chemokines expression in LPS-stimulated splenocytesIL-1αIL-1βIL-2IL-3IL-4IL-5IL-6IL-9IL-10IL-12 (p40)IL-12 (p70)IL-13IL-17AEotaxinG-CSFGM-CSFIFN-γKCMCP-1MIP-1αMIP-1βRANTESTNF-α
Genes (12): IL9, IL4, IL3, IL6, IL2, CALCA, IL17A, IL5, CCL2, IL10, CCL5, IL13
